Paper: PMC8490401
Gene lists read by software from the paper's tables and supplementary files (Rummagene). Names were converted to human gene symbols, whatever the organism studied; row order is not kept.

Column: 41467_2021_26075_MOESM3_ESM.xlsx-PALP1_N6_Ap3A-PALP1
Caption: For LC-MS/MS analysis of bound proteins, triplicates of PAL experiments with PALP-**1**  Supplementary Dataset 1
Genes (661): AAAS, AASS, ABCB7, ABCD3, ABCF2, ACACA, ACAD11, ACADM, ACADVL, ACLY, ACOT9, ACOX1, ACSL3, ACSL4, ACTG1, ACTN4, ACTR1A, ACTR2, ADSL, AFG3L2, AGK, AGPS, AHCY, AIFM1, AIMP2, AIP, ALDH18A1, ALDH1A2, ALDH1L2, ALDH3A2, ALDH7A1, ALDOA, ALG1, ALG6, AMOT, ANXA6, APMAP, APOA1, APOD, APOO, ARG1, ARL1, ARL6IP5, ATAD3A, ATIC, ATL2, ATP1A1, ATP1B3, ATP2A2, ATP2B1, ATP5F1A, ATP5F1B, ATP5F1C, ATP5ME, ATP5MG, ATP5MK, ATP5PB, ATP5PO, ATP6V1H, ATXN10, AUP1, AZGP1, B2M, BAK1, BAX, BCAP31, BCS1L, BSG, BZW2, CAD, CALML5, CAND1, CANX, CASP14, CBR1, CCDC47, CCT2, CCT3, CCT4, CCT5, CCT6A, CCT7, CCT8, CD276, CD81, CDC42, CERS2, CFL1, CHP1, CIP2A, CISD1, CISD2, CKAP4, CKB, CLASP2, CLCC1, CLPX, CLTC, CNOT1, COMT, COPA, COPG1, COPG2, COX4I1, COXFA4, CPOX, CPT2, CS, CSE1L, CSTA, CTBP1, CTBP2, CTSD, CUTA, CYB5B, CYB5R3, CYC1, CYP51A1, DAD1, DAP3, DARS1, DCD, DCTPP1, DDOST, DDRGK1, DDX21, DDX5, DECR1, DERL1, DHCR7, DHFR, DHRS7, DHRS7B, DHX15, DHX9, DIAPH1, DIS3, DLD, DLST, DNAAF5, DNAJB12, DNAJC19, DNAJC5, DPM1, DSC1, DSG1, DSP, DTD1, DYNC1H1, EBP, ECH1, EEF1A2, EEF1G, EEF2, EIF2B4, EIF3A, EIF3B, EIF3L, EIF4A1, EIF4E2, EIF4G1, EIF4G2, EIF5, EIF5B, ELMOD2, EMC1, EMC7, ENO1, EPHX1, EPRS1, ERGIC1, ESYT1, ESYT2, FABP5, FAF2, FANCD2, FANCI, FAR1, FARSA, FASN, FBL, FH, FHIT, FKBP8, FUBP1, FUS, GALK1, GALNT2, GAPDH, GART, GBF1, GCN1, GDPD1, GEMIN4, GEMIN5, GGH, GLO1, GNL3, GOLT1B, GOT1, GOT2, GPD1L, GPD2, GPHN, GSTO1, GTF2I, H1-10, H4C1, HACD3, HACL2, HADHA, HADHB, HAUS6, HCCS, HELLS, HIBADH, HMOX1, HMOX2, HNRNPA0, HNRNPA2B1, HNRNPA3, HNRNPAB, HNRNPC, HNRNPD, HNRNPH1, HNRNPH3, HNRNPK, HNRNPM, HNRNPR, HNRNPU, HSD17B11, HSD17B12, HSD17B4, HSDL1, HSP90AA1, HSP90AB1, HSP90B1, HSPA5, HSPA8, HSPB1, HSPD1, IARS1, IARS2, IDH3B, IER3IP1, IGF2R, IKBIP, ILF2, ILF3, IMPDH2, IPO11, IPO4, IPO5, IPO7, IQGAP1, IRS4, ITGB1, JAGN1, JUP, KARS1, KDELR1, KDELR2, KHDRBS1, KHSRP, KIF5B, KPNA2, KPNB1, KRT19, KRT6B, KTN1, LAMP1, LARS1, LBR, LCN1, LDHA, LDHB, LETM1, LMAN1, LMAN2, LMNA, LNPEP, LPCAT1, LRPPRC, LRRC59, LTF, LUC7L2, LYZ, M6PR, MAGED2, MAGT1, MARCHF5, MARCKS, MAVS, MCCC1, MCM5, MCM7, MDH1, MDH2, ME2, MGST3, MIF, MLEC, MMGT1, MOGS, MPC2, MPDU1, MSH2, MSH6, MSMO1, MT-ATP6, MT-CO2, MTA2, MTAP, MTCH2, MTHFD1, MYBBP1A, MYH10, MYH14, MYH9, NAGK, NAMPT, NCAPD2, NCLN, NCSTN, NDUFA6, NIPSNAP3A, NLN, NOB1, NOL9, NONO, NPEPPS, NSDHL, NSF, NT5C3B, NT5DC1, NT5DC2, NUCLEOLIN, NUDT1, NUDT21, NUP107, NUP153, NUP160, NUP205, NUP214, NUP93, OAT, OSTC, P4HB, PABPC1, PABPC4, PARP1, PC, PCBP1, PCBP2, PCCA, PDIA3, PDXK, PEBP1, PFKM, PFN1, PGK1, PGRMC1, PGRMC2, PHB1, PHB2, PHGDH, PIGR, PIP, PKM, PKP1, PLS3, PNP, POLD1, POLR2A, POR, PPIA, PPOX, PRDX1, PRDX2, PRDX3, PRDX4, PREB, PRKDC, PROCR, PRPF8, PRSS3, PRUNE1, PRXL2A, PSMA6, PSMA7, PSMB1, PSMC1, PSMC2, PSMD3, PSMD8, PTBP1, PTGFRN, PTK7, PTPN1, PTRH2, PUM1, PXMP2, PYCR1, RAB10, RAB13, RAB14, RAB18, RAB1A, RAB1B, RAB21, RAB2A, RAB2B, RAB35, RAB5C, RAB6A, RAB7A, RACK1, RALA, RAN, RANBP2, RARS1, RAVER1, RBM17, RBM25, RDH11, RDH14, RER1, REXO2, RFC3, RFC4, RFC5, RHOB, RHOT2, RNASE3, RO60, RPL10A, RPL11, RPL12, RPL13, RPL14, RPL15, RPL18, RPL18A, RPL19, RPL21, RPL22, RPL23, RPL23A, RPL24, RPL26, RPL27, RPL27A, RPL3, RPL30, RPL31, RPL34, RPL35, RPL35A, RPL37A, RPL38, RPL4, RPL6, RPL7, RPL7A, RPL8, RPL9, RPN1, RPN2, RPRD2, RPS11, RPS13, RPS14, RPS15A, RPS16, RPS17, RPS18, RPS19, RPS2, RPS20, RPS23, RPS24, RPS25, RPS27, RPS3, RPS3A, RPS4X, RPS5, RPS6, RPS7, RPS8, RPS9, RPSA, RTN4, S100A8, S100A9, SACM1L, SAMHD1, SBSN, SCAF8, SCAMP1, SCAMP2, SCAMP3, SCARB2, SCCPDH, SCD, SDHA, SDR39U1, SEC11A, SEC22B, SEC61B, SEC61G, SEC63, SEMG1, SERPINB12, SERPINB3, SF3A1, SF3B1, SF3B2, SFPQ, SFXN1, SGPL1, SHMT2, SIGMAR1, SLC12A2, SLC16A1, SLC1A5, SLC25A1, SLC25A10, SLC25A11, SLC25A12, SLC25A13, SLC25A17, SLC25A24, SLC25A3, SLC25A5, SLC25A6, SLC27A4, SLC30A7, SLC3A2, SLC7A1, SLC7A5, SLIRP, SMC2, SMC3, SMC4, SMIM13, SND1, SNRNP200, SNRNP70, SNRPD1, SORD, SPATA7, SPCS2, SPCS3, SPTLC1, SQLE, SRPRB, SRSF1, SRSF3, SRSF7, SSBP1, SSR1, SSR3, SSR4, STIP1, STT3A, STX12, STX4, STX5, STXBP3, SURF4, SYMPK, SYNCRIP, SYNGR1, SYPL1, TAMM41, TCP1, TECR, TELO2, TF, TFG, TFRC, TGM3, THOP1, TIMM50, TKT, TM9SF2, TM9SF3, TMCO1, TMED10, TMED4, TMED5, TMED9, TMEM109, TMEM161A, TMEM165, TMEM205, TMEM33, TMEM43, TMEM97, TMPO, TMX1, TNPO1, TNPO3, TOMM40, TOMM70, TOR1AIP1, TP53, TRAM1, TRIM28, TRIM33, TRIM4, TRIP13, TSN, TSPAN6, TTI1, TUBB, TUBB2B, TUBB4B, TUBGCP2, TUFM, TXN, U2AF1, U2AF2, UBA1, UBAP2L, UBXN4, UQCR10, UQCRC1, UQCRC2, UQCRQ, USP10, VAPA, VAPB, VARS1, VAT1, VCL, VCP, VDAC1, VDAC2, VDAC3, VIM, VKORC1L1, VMA21, VMP1, WRNIP1, XPO1, XPO5, XPO6, XPO7, XPOT, XRCC5, XRCC6, YBX1, YIF1B, YTHDF2, YWHAE, YWHAZ, ZFYVE27, ZMPSTE24, ZW10

Column: 41467_2021_26075_MOESM3_ESM.xlsx-PALP1_N6_Ap3A-Unnamed_7
Caption: For LC-MS/MS analysis of bound proteins, triplicates of PAL experiments with PALP-**1**  Supplementary Dataset 1
Genes (17): ACLY, ADSL, CPOX, CTBP1, CTBP2, EPRS1, FH, GART, HNRNPA2B1, HNRNPA3, IARS2, LDHA, MDH2, NAGK, PDXK, PHGDH, VIM

Column: 41467_2021_26075_MOESM3_ESM.xlsx-PALP2_N6_Ap4A-PALP2
Caption: For LC-MS/MS analysis of bound proteins, triplicates of PAL experiments with PALP-**1**  Supplementary Dataset 1
Genes (732): AAAS, AASS, ABCB7, ABCE1, ABCF2, ACACA, ACAD11, ACADM, ACADVL, ACLY, ACOT9, ACSL3, ACSL4, ACTG1, ACTN4, ACTR2, ADSL, AFG3L2, AGL, AGPS, AHCY, AIMP1, AIMP2, AK1, AK2, ALDH18A1, ALDH3A2, ALDH7A1, ALDH9A1, ALDOA, ALG1, ALYREF, AMOT, ANXA1, ANXA5, ANXA6, AP2S1, APMAP, APOO, ARG1, ARL1, ARL6IP5, ARL8B, ARMC6, ARPC2, ARPC3, ASNS, ASPRV1, ATAD3A, ATIC, ATL2, ATP13A1, ATP1A1, ATP1B3, ATP2A2, ATP2B1, ATP5F1A, ATP5F1B, ATP5F1C, ATP5ME, ATP5MG, ATP5MK, ATP5PB, ATP5PO, ATXN10, AUP1, AZGP1, B2M, BAX, BCAP31, BCS1L, BLMH, BLVRB, BMS1, BSG, BUB3, BZW1, BZW2, C1QBP, CAD, CALML5, CANX, CAPN1, CASK, CASP14, CAT, CBR1, CBX3, CCDC47, CCT2, CCT3, CCT4, CCT5, CCT6A, CCT7, CCT8, CD276, CD63, CDC37, CDSN, CERS2, CFL1, CHD3, CHP1, CIP2A, CISD2, CKAP4, CKB, CLPX, CLTC, CNIH4, CNOT1, CNP, CNTN4, COA3, COMT, COPA, COPG1, COX4I1, COXFA4, CPOX, CPSF6, CS, CSDE1, CSE1L, CSTA, CSTB, CTBP1, CTPS1, CTTN, CYB5B, CYB5R3, CYC1, CYP51A1, DAD1, DAP3, DARS1, DCAKD, DCD, DCPS, DDOST, DDX17, DDX20, DDX21, DDX5, DECR1, DHCR7, DHFR, DHRS7, DHX15, DHX9, DIAPH1, DIS3, DLD, DLST, DNAAF5, DNAJA1, DNAJC19, DPM1, DSC1, DSG1, DSP, DTD1, DYNC1H1, EBP, ECH1, EEF1A2, EEF1B2, EEF1D, EEF1G, EEF2, EIF2B4, EIF2S1, EIF3A, EIF3B, EIF3D, EIF3E, EIF3L, EIF4A1, EIF4A3, EIF4E, EIF4G1, EIF5, EIF5B, ELMOD2, EMC1, EMC7, EMD, ENO1, EPHX1, EPRS1, ERH, ESYT1, F11R, FABP5, FAF2, FANCD2, FANCI, FAR1, FARSA, FASN, FASTKD4, FASTKD5, FDPS, FH, FKBP4, FKBP8, FLNA, FOXP4, FUBP1, FUS, GALK1, GALNT2, GANAB, GAPDH, GART, GCN1, GEMIN4, GGCT, GGH, GIGYF2, GLO1, GMPS, GNPDA1, GOLT1B, GOT2, GPHN, GSR, GSTO1, GTF2I, H1-10, H4C1, HACD3, HACL2, HADHA, HADHB, HARS1, HCCS, HELLS, HFM1, HIBADH, HLA-A, HMOX1, HMOX2, HNRNPA0, HNRNPA2B1, HNRNPA3, HNRNPAB, HNRNPC, HNRNPD, HNRNPF, HNRNPH1, HNRNPH3, HNRNPK, HNRNPL, HNRNPM, HNRNPR, HNRNPU, HSD17B10, HSD17B12, HSD17B4, HSP90AA1, HSP90AB1, HSP90B1, HSPA4, HSPA5, HSPA8, HSPA9, HSPB1, HSPD1, HSPH1, IARS1, IARS2, IDH2, IDH3B, IGF2BP1, IKBIP, ILF2, ILF3, IMPDH2, INTS2, IPO11, IPO4, IPO5, IPO7, IRS4, ITGB1, JAGN1, JUP, KARS1, KHDRBS1, KHSRP, KIF5B, KLK13, KPNA2, KPNB1, KPRP, KRT19, KRT6B, KTN1, LAMP1, LARP1, LARS1, LBR, LCLAT1, LCN1, LDHA, LDHB, LETM1, LGALS7, LMAN1, LMAN2, LMNB1, LRPPRC, LRRC59, LTF, LUC7L2, LYZ, M6PR, MAPK1, MATR3, MAVS, MCCC1, MCCC2, MCM3, MCM5, MCM7, MDH2, ME2, MGST3, MIF, MLEC, MMGT1, MMS19, MOGS, MON2, MRPL37, MRPS7, MSH2, MSH6, MSMO1, MSN, MT-ATP6, MT-CO2, MTA2, MTAP, MTCH2, MTDH, MTHFD1, MYBBP1A, MYH10, MYH14, MYH9, NACA, NAGK, NAMPT, NCAPD2, NCCRP1, NCLN, NCSTN, NDUFA6, NDUFAF2, NDUFB10, NDUFS2, NIPSNAP1, NIPSNAP3A, NLN, NME1, NNT, NONO, NOP2, NPEPPS, NPM1, NSDHL, NSF, NT5C3B, NT5DC1, NT5DC2, NUCLEOLIN, NUDT1, NUDT21, NUP153, NUP205, NUP214, NUP50, NUP85, NUP93, OAT, OXA1L, P4HB, PABPC1, PAICS, PC, PCBP1, PCBP2, PCCA, PCNA, PDHA1, PDIA3, PDIA6, PDXDC1, PDXK, PEBP1, PFKL, PFKM, PFKP, PFN1, PGD, PGK1, PGRMC1, PGRMC2, PHB1, PHB2, PHETA1, PHGDH, PICALM, PIP, PKM, PKP1, PLD3, PLEKHO1, PLS3, PMVK, PNP, POF1B, POLD1, POLR2A, POLR2B, POR, PPIA, PPP2R1A, PRDX1, PRDX2, PRDX3, PRDX4, PREB, PRKDC, PRMT1, PRPF6, PRPF8, PRR4, PRSS3, PRUNE1, PSMA2, PSMA3, PSMA4, PSMA5, PSMA6, PSMA7, PSMB1, PSMB2, PSMB3, PSMB5, PSMB6, PSMC1, PSMC2, PSMC4, PSMD10, PSMD11, PSMD3, PTBP1, PTK7, PTPN1, PTRH2, PUF60, PUM1, PYCR1, R3HDM1, RAB10, RAB13, RAB14, RAB18, RAB1B, RAB21, RAB2A, RAB5C, RAB6A, RAB7A, RAB8A, RACK1, RALA, RAN, RANBP2, RANGAP1, RARS1, RAVER1, RBM14, RDH11, RDH14, RER1, REXO2, RFC2, RFC3, RFC4, RFC5, RHOB, RO60, RPL10, RPL10A, RPL11, RPL12, RPL13, RPL14, RPL15, RPL18, RPL18A, RPL19, RPL21, RPL22, RPL23, RPL23A, RPL24, RPL26, RPL26L1, RPL27, RPL27A, RPL28, RPL3, RPL30, RPL31, RPL34, RPL35, RPL35A, RPL37A, RPL38, RPL4, RPL6, RPL7, RPL7A, RPL8, RPL9, RPN1, RPN2, RPS11, RPS13, RPS14, RPS15A, RPS16, RPS17, RPS18, RPS19, RPS2, RPS20, RPS23, RPS24, RPS25, RPS27, RPS29, RPS3, RPS3A, RPS4X, RPS5, RPS6, RPS6KA3, RPS7, RPS8, RPS9, RPSA, RTN3, RTN4, RUVBL2, S100A8, S100A9, SACM1L, SAMHD1, SBSN, SCAMP2, SCAMP3, SCARB2, SCCPDH, SCD, SCPEP1, SDHA, SEC22B, SEC61B, SEC61G, SERBP1, SERPINB12, SERPINB3, SF3B1, SF3B2, SFPQ, SFXN1, SGPL1, SHMT2, SHROOM3, SIGMAR1, SLC16A1, SLC1A5, SLC25A1, SLC25A10, SLC25A11, SLC25A13, SLC25A24, SLC25A3, SLC25A5, SLC25A6, SLC35F6, SLC38A1, SLC3A2, SLC7A1, SLC7A5, SLIRP, SMC2, SMC3, SMC4, SND1, SNRNP200, SNRNP70, SNRPA1, SNRPD1, SNRPD2, SNRPD3, SNRPE, SOD1, SORD, SPATA7, SPCS2, SPTLC1, SQLE, SRP14, SRPRB, SRSF1, SRSF3, SRSF7, SRSF9, SSB, SSBP1, SSR1, SSR4, STIP1, STT3A, STX12, STX4, STXBP3, SUB1, SURF4, SVIL, SYMPK, SYNCRIP, SYNGR2, SYPL1, TAMM41, TARDBP, TARS2, TBK1, TCP1, TECR, TELO2, TFIP11, TFRC, TGM1, TGM3, THOP1, TIMM50, TKT, TM9SF2, TM9SF3, TMCO1, TMED10, TMED2, TMED5, TMED9, TMEM109, TMEM205, TMEM33, TMEM43, TMEM97, TMPO, TMX1, TNPO1, TOGARAM1, TOMM40, TOMM70, TOR1AIP1, TPI1, TRAP1, TRIM28, TRIM4, TRIP13, TSN, TSPAN6, TUBAL3, TUBB, TUBB2B, TUBB3, TUBB4A, TUBB4B, TUBB6, TUFM, TXN, U2AF1, U2AF2, UBA1, UBAP2L, UCK2, UMPS, UPP1, UQCR10, UQCRC1, UQCRC2, UQCRQ, UROD, VAMP7, VAPA, VAPB, VARS1, VAT1, VCL, VCP, VDAC1, VDAC2, VDAC3, VIM, VMA21, XPO1, XPO5, XPO7, XPOT, XRCC5, XRCC6, YBX1, YIF1B, YIPF6, YWHAB, YWHAE, YWHAG, YWHAQ, YWHAZ, ZFYVE27, ZMPSTE24, ZNF26

Column: 41467_2021_26075_MOESM3_ESM.xlsx-PALP2_N6_Ap4A-Unnamed_7
Caption: For LC-MS/MS analysis of bound proteins, triplicates of PAL experiments with PALP-**1**  Supplementary Dataset 1
Genes (23): AIMP2, AK1, CPOX, CS, DCPS, DTD1, EPRS1, GALK1, GPHN, HNRNPL, LDHA, MDH2, PLD3, PRUNE1, PYCR1, RPL13, RPL4, RPL6, RPL7A, SMC4, SORD, UBA1, YBX1

Column: 41467_2021_26075_MOESM3_ESM.xlsx-PALP3_C2_Ap3A-PALP3
Caption: For LC-MS/MS analysis of bound proteins, triplicates of PAL experiments with PALP-**1**  Supplementary Dataset 1
Genes (946): AAAS, AARS2, AASDHPPT, ABCB7, ABCE1, ABCF1, ABCF2, ACACA, ACAD11, ACADM, ACLY, ACO2, ACOT9, ACOX1, ACP1, ACSL3, ACSL4, ACTG1, ACTN4, ACTR1A, ACTR2, ADSL, AFG3L2, AGL, AGPS, AGTRAP, AHCY, AHSA1, AIFM1, AIMP1, AIMP2, AIP, AK1, AK4, AKR1A1, ALCAM, ALDH18A1, ALDH1L2, ALDH3A2, ALDH7A1, ALDOA, ALG5, ALYREF, AMOT, ANKLE2, ANXA1, ANXA11, ANXA5, ANXA6, AP2S1, AP3D1, APEH, APMAP, APOD, ARF4, ARG1, ARL1, ARL6IP5, ARL8B, ARMC6, ARPC2, ASNS, ATAD3A, ATIC, ATL2, ATP1A1, ATP1B3, ATP2A2, ATP2B1, ATP5F1A, ATP5F1B, ATP5F1C, ATP5ME, ATP5MG, ATP5MK, ATP5PB, ATP5PO, ATP6V1H, ATXN10, ATXN2L, AUP1, AZGP1, B2M, BAK1, BAX, BCAP31, BCS1L, BLMH, BLVRB, BSG, BUB3, BYSL, BZW1, BZW2, C1QBP, CACYBP, CAD, CALHM4, CALML5, CALR, CAND1, CANX, CAPN1, CAPZB, CASP14, CAT, CBR1, CBS, CCAR2, CCT2, CCT3, CCT4, CCT5, CCT6A, CCT7, CCT8, CD276, CD63, CD81, CDC37, CDC42, CDSN, CEP112, CERS2, CFL1, CHERP, CIP2A, CISD1, CISD2, CKAP4, CKAP5, CKB, CLCC1, CLIC1, CLPB, CLPP, CLPTM1, CLPX, CLTC, CMPK1, CNIH4, CNOT1, CNP, CNTN4, COA3, COL1A1, COMT, COPA, COPB1, COPB2, COPG1, COQ8A, COX4I1, COXFA4, CPOX, CPSF6, CPSF7, CREBRF, CS, CSDE1, CSE1L, CSNK2A2, CSTA, CSTB, CSTF3, CTNND1, CTSD, CTTN, CUL4B, CXADR, CYB5A, CYB5B, CYB5R3, CYC1, CYP51A1, DAD1, DAP3, DARS1, DARS2, DCAKD, DCD, DCPS, DCTPP1, DCUN1D5, DDB1, DDOST, DDRGK1, DDX1, DDX17, DDX20, DDX21, DDX5, DDX6, DECR1, DHCR7, DHFR, DHRS7, DHX15, DHX30, DHX9, DIAPH1, DIS3, DLD, DLST, DNAAF5, DNAJA1, DNAJC19, DNM1L, DNM2, DOCK7, DPM1, DSC1, DSC3, DSG1, DSP, DTD1, DYNC1H1, EBP, ECH1, EEF1A2, EEF1B2, EEF1D, EEF1G, EEF2, EIF2B4, EIF2S1, EIF3A, EIF3B, EIF3D, EIF3E, EIF3F, EIF3G, EIF3K, EIF3L, EIF4A1, EIF4A2, EIF4E, EIF4G1, EIF4G2, EIF4H, EIF5, EIF5B, ELANE, ELAVL1, ELMOD2, EMC1, EMC2, EMC7, EMD, ENO1, EPHX1, EPPK1, EPRS1, ERG28, ERGIC1, ERGIC2, ERH, ESYT1, EWSR1, EZR, F11R, FABP5, FAF2, FAM162A, FANCD2, FANCI, FAR1, FARSA, FARSB, FASN, FASTKD4, FBL, FDPS, FGG, FH, FKBP4, FKBP8, FLNA, FLNB, FNDC3A, FUBP1, FUS, FXR1, G6PD, GALK1, GALNT2, GANAB, GAPDH, GART, GCLM, GCN1, GDPD1, GEMIN4, GEMIN5, GFAP, GFPT1, GGCT, GGH, GLO1, GLRX3, GLS, GNPNAT1, GOLT1B, GOT1, GOT2, GPD1L, GPD2, GPHN, GSR, GSTO1, GTF2I, H1-10, H4C1, HACD3, HACL2, HADHA, HADHB, HAL, HARS1, HAT1, HAUS6, HAX1, HCCS, HCFC1, HDLBP, HELLS, HELZ, HFM1, HIBADH, HK1, HLA-A, HLA-B, HM13, HMOX1, HMOX2, HNRNPA0, HNRNPA2B1, HNRNPA3, HNRNPAB, HNRNPC, HNRNPD, HNRNPDL, HNRNPF, HNRNPH1, HNRNPH3, HNRNPK, HNRNPL, HNRNPM, HNRNPR, HNRNPU, HNRNPUL1, HPRT1, HSD17B11, HSD17B12, HSD17B4, HSDL1, HSP90AA1, HSP90AB1, HSP90B1, HSPA4, HSPA5, HSPA8, HSPA9, HSPB1, HSPD1, HSPH1, IARS1, IARS2, IDE, IDH2, IDH3B, IER3IP1, IGF2BP1, IGF2R, ILF2, ILF3, IMMT, IMPDH2, INTS2, IPO11, IPO5, IPO7, IPO9, IQGAP1, IRS4, ISOC2, ITGB1, IVD, JAGN1, JUP, KARS1, KDELR1, KDELR2, KHDRBS1, KHSRP, KIF5B, KLK13, KPNA2, KPNB1, KPRP, KRT19, KRT6B, KTN1, KYAT3, L2HGDH, LAMP1, LAMP2, LARP1, LARP4B, LARS1, LBR, LCLAT1, LCN1, LDHA, LDHB, LETM1, LGALS7, LMAN1, LMAN2, LMNB1, LRPPRC, LRRC59, LSM14A, LTF, LUC7L2, LYZ, M6PR, MAPK1, MARCHF5, MARCKS, MATR3, MAVS, MCCC1, MCCC2, MCM2, MCM3, MCM4, MCM5, MCM6, MCM7, MDH1, MDH2, ME2, MGST3, MIF, MLEC, MMGT1, MMS19, MOGS, MON2, MOV10, MPDU1, MRPL37, MRPL46, MRPS34, MRPS7, MSH2, MSH6, MSMO1, MT-ATP6, MT-CO2, MTA2, MTAP, MTCH2, MTFP1, MTHFD1, MTHFD1L, MTHFD2, MTOR, MTREX, MTX1, MYH10, MYH9, NACA, NAGK, NAMPT, NCAPD2, NCAPG, NCCRP1, NCKAP1, NCLN, NCSTN, NDC1, NDUFA6, NDUFAF2, NDUFB10, NDUFS2, NLN, NME1, NME3, NNT, NONO, NPEPPS, NPM1, NSDHL, NSF, NT5C2, NT5C3B, NT5DC1, NT5DC2, NUCLEOLIN, NUDT1, NUDT21, NUDT5, NUP153, NUP160, NUP188, NUP205, NUP214, NUP93, OAT, P4HB, PA2G4, PABPC1, PABPC4, PAICS, PARP1, PC, PCBP1, PCBP2, PCCA, PCCB, PCMT1, PCYOX1, PDCD6IP, PDE12, PDHA1, PDIA3, PDIA4, PDIA6, PDXDC1, PDXK, PEBP1, PFDN2, PFKL, PFKM, PFKP, PFN1, PFN2, PGK1, PGRMC1, PGRMC2, PHB1, PHB2, PHGDH, PICALM, PIP, PITPNB, PKM, PKP1, PLAA, PLD3, PLS3, PMVK, PNP, POLD1, POLR2A, POLR2B, POR, PPAT, PPIA, PPIB, PPP2R1A, PRDX1, PRDX2, PRDX3, PRDX4, PRDX6, PREB, PRKAG1, PRKCSH, PRKDC, PRMT1, PRMT5, PRPF6, PRPF8, PRR4, PRRC2C, PRSS3, PRTN3, PRUNE1, PRXL2A, PSMA1, PSMA2, PSMA3, PSMA4, PSMA5, PSMA6, PSMA7, PSMB1, PSMB2, PSMB3, PSMB4, PSMB5, PSMB6, PSMC1, PSMC2, PSMC4, PSMD10, PSMD11, PSMD13, PSMD3, PSMD6, PSMD8, PSME3, PTBP1, PTK7, PTPA, PTPN1, PTRH2, PUF60, PUM1, PYCR1, PYCR2, PYCR3, PYGL, R3HDM1, RAB10, RAB13, RAB14, RAB18, RAB1B, RAB21, RAB2A, RAB35, RAB5C, RAB6A, RAB7A, RAB8A, RACK1, RADX, RALA, RAN, RANBP2, RANGAP1, RARS1, RAVER1, RBM12, RBM14, RBM17, RBM25, RCN2, RDH11, RDH14, RER1, REXO2, RFC2, RFC3, RFC4, RFC5, RHOB, RIF1, RO60, RPL10, RPL10A, RPL11, RPL12, RPL13, RPL14, RPL15, RPL18, RPL18A, RPL19, RPL21, RPL22, RPL23, RPL23A, RPL24, RPL26, RPL26L1, RPL27, RPL27A, RPL28, RPL3, RPL30, RPL31, RPL34, RPL35, RPL35A, RPL37A, RPL38, RPL4, RPL5, RPL6, RPL7, RPL7A, RPL8, RPL9, RPN1, RPN2, RPS11, RPS13, RPS14, RPS15A, RPS16, RPS17, RPS18, RPS19, RPS2, RPS20, RPS23, RPS24, RPS25, RPS27, RPS28, RPS29, RPS3, RPS3A, RPS4X, RPS5, RPS6, RPS6KA3, RPS7, RPS8, RPS9, RPSA, RTCB, RTN3, RTN4, RUVBL1, RUVBL2, S100A14, S100A8, S100A9, SACM1L, SAE1, SAMHD1, SBSN, SCAMP1, SCAMP2, SCAMP3, SCARB2, SCCPDH, SCD, SCPEP1, SDHA, SDHB, SEC11A, SEC22B, SEC61B, SEC61G, SEC63, SELENBP1, SEMG1, SEMG2, SEPTIN7, SERBP1, SERPINB12, SERPINB3, SF1, SF3A1, SF3B1, SF3B2, SF3B3, SF3B4, SFN, SFPQ, SFXN1, SGPL1, SHMT2, SHROOM3, SIGMAR1, SIN3A, SKP1, SLC12A2, SLC16A1, SLC1A5, SLC25A1, SLC25A10, SLC25A11, SLC25A12, SLC25A13, SLC25A24, SLC25A3, SLC25A5, SLC25A6, SLC30A7, SLC38A1, SLC3A2, SLC6A15, SLC7A5, SLIRP, SMC1A, SMC2, SMC3, SMC4, SMPD4, SND1, SNRNP200, SNRNP70, SNRPA, SNRPA1, SNRPB2, SNRPD1, SNRPD2, SNRPD3, SNRPE, SOD1, SORD, SPAG9, SPATA7, SPCS1, SPCS2, SPCS3, SPNS1, SPR, SPTBN1, SPTLC1, SQLE, SRP14, SRP72, SRPRB, SRSF1, SRSF2, SRSF3, SRSF5, SRSF6, SRSF7, SRSF9, SSB, SSBP1, SSR1, SSR3, SSR4, STIP1, STRAP, STT3A, STX12, STX4, STXBP3, SUB1, SUCLA2, SUCLG2, SVIL, SYMPK, SYNCRIP, SYNGR1, SYNGR2, SYPL1, TAGLN2, TAMM41, TARDBP, TARS2, TBCA, TBK1, TCERG1, TCF25, TCP1, TECR, TELO2, TFG, TFIP11, TFRC, TGM1, TGM3, THOP1, TIMM44, TIMM50, TK1, TKT, TLN1, TM9SF2, TM9SF3, TMCO1, TMED10, TMED2, TMED4, TMED5, TMED9, TMEM109, TMEM165, TMEM167A, TMEM205, TMEM33, TMEM97, TMPO, TMX1, TNPO1, TOGARAM1, TOMM40, TOMM70, TOR1AIP1, TPI1, TPR, TRAP1, TRIM28, TRIM33, TRIM4, TRIP13, TSN, TTI1, TUBAL3, TUBB, TUBB2B, TUBB4A, TUBB4B, TUFM, TXN, TXNDC5, U2AF1, U2AF2, U2SURP, UBA1, UBAP2L, UCK2, UMPS, UNC45A, UPP1, UQCR10, UQCRC1, UQCRC2, UQCRQ, UROD, VAPA, VAPB, VARS1, VAT1, VCL, VCP, VDAC1, VDAC2, VDAC3, VIM, VMA21, VMP1, XPNPEP1, XPO1, XPO5, XPO7, XPOT, XRCC5, XRCC6, YARS1, YBX1, YIF1B, YIPF6, YTHDF2, YWHAB, YWHAE, YWHAG, YWHAH, YWHAQ, YWHAZ, ZMPSTE24, ZNF207, ZW10

Column: 41467_2021_26075_MOESM3_ESM.xlsx-PALP3_C2_Ap3A-Unnamed_7
Caption: For LC-MS/MS analysis of bound proteins, triplicates of PAL experiments with PALP-**1**  Supplementary Dataset 1
Genes (45): ACADM, ACO2, ADSL, AIFM1, AIP, AK1, AK4, ATIC, BLVRB, CBR1, CKB, CMPK1, CPOX, CS, DCPS, DCTPP1, FH, GGH, GNPNAT1, GPD1L, HNRNPR, IMPDH2, KARS1, LDHA, LDHB, MAPK1, MDH1, MRPL46, OAT, PABPC1, PABPC4, PDIA3, PDXK, PGK1, PLD3, PMVK, PPAT, PRUNE1, PSMB3, RARS1, REXO2, RPS6KA3, SSBP1, SUCLA2, UPP1
